Paper: PMC4961913
Gene lists read by software from the paper's tables and supplementary files (Rummagene). Names were converted to human gene symbols, whatever the organism studied; row order is not kept.

Column: ITX-8-155.nxml--Primer_Target_gene
Caption: and one with a lower expression level in lead exposed vs. control mice (p<0.05, **Table 3**)  Differently expressed calmodulin-related genes in lead exposed and control mice by array analysisMAP2K6CAMKK2PHKA2MYLKCXCR4
Genes (6): CAMKK2, CXCR4, GAPDH, MAP2K6, MYLK, PHKA2

Column: ITX-8-155.nxml--Gene
Genes (5): CAMKK2, CXCR4, MAP2K6, MYLK, PHKA2
